Gene lists read by software from the paper's tables and supplementary files (Rummagene). Names were converted to human gene symbols, whatever the organism studied; row order is not kept.

Genes (10): PXYLP1 B3GALT1 GCH1 CDC6 NOCT LPIN3 C3orf38 TRIP6 IGSF23 RASSF7
Column: ijmsv17p3200.nxml--Gene
Caption: Univariate cox analysis of TMB-related signature with DFSPXYLP1LPIN3GCH1B3GALT1CDC6C3orf38NOCTRASSF7IGSF23TRIP6

Paper: PMC7646107
